Paper: PMC10276835
Gene lists read by software from the paper's tables and supplementary files (Rummagene). Names were converted to human gene symbols, whatever the organism studied; row order is not kept.

Column: 41598_2023_35868_MOESM25_ESM.xlsx-Sheet1-Cluster_2
Caption: Supplementary Information 25
Genes (16): MMP2, TIMP3, COL5A2, PLOD1, COL5A1, SERPINH1, LOXL1, COL3A1, VCAN, FN1, ADAMTS2, CDH11, COL6A3, LAMA2, TGFB3, LAMB1

Column: 41598_2023_35868_MOESM24_ESM.xlsx-Sheet1-Cluster_1; 41598_2023_35868_MOESM30_ESM.xlsx-Sheet1-Cluster_1
Caption: Supplementary Information 24
Genes (16): MX1, HERC6, IFIT3, IFI6, ISG15, OAS3, DDX60, IFI44L, USP18, RIGI, PARP9, ISG20, IFIT1, IFI44, OAS1, SAMD9

Column: 41598_2023_35868_MOESM23_ESM.xlsx-Table_S2-TopHits-C_-_Copy-geneID; 41598_2023_35868_MOESM22_ESM.csv--x
Caption: Supplementary Information 23
Genes (443): CALU, PKDCC, PARD3B, SCG2, COL5A2, CAVIN1, FAP, PLXDC1, CEP112, CCDC3, ADAM33, GPAM, LRRC17, EPS8, SLC22A17, FGF1, ISM1, RUNX1T1, TRAM1, SLITRK5, BNC2, OBSL1, P3H1, OAS3, LYVE1, COMP, CNN1, CCN5, TLE2, ACE, PTP4A3, ZNF256, TCEAL3, GSTM5, MPIG6B, CLSTN2, KIF26A, CGNL1, ASPH, PDXP, FBLN1, WIPI1, NNMT, C1QTNF6, RORB, SGCD, THRA, PM20D2, IFI44L, GASK1B, TNS2, ARSJ, ENAM, PHYH, RAB6B, KCNMB4, ENOX1, TMEM100, TMEM171, DCUN1D4, SYTL4, ALPK2, ZBTB47, MICU3, ADCY6, PDGFRL, IGF2, SERPINB1, SH2D5, ISY1-RAB43, SLIT3, SNCAIP, YIF1B, HHIPL1, RGS1, PDE2A, PPP1R1A, EPDR1, SPOCK1, EFEMP1, IL11RA, KCNK2, RAI2, RSPO1, SSC5D, CHAC2, ACOT1, LIMS2, FBXO17, PAMR1, MUC1, OTUD7B, MSRB3, STUM, CDKN1C, SLC25A28, EBF1, RNF150, TRPC1, LGI4, NPTX2, PDLIM3, FZD4, GPRASP1, DDX60, FREM1, SRCIN1, KANK2, SCCPDH, NEK11, NEURL1B, DIP2C, ADCY5, SLC12A2, PDE5A, NAGS, ISYNA1, MAP1B, PLCB4, CHCHD6, LOXL1, ZNF30, SMARCA1, COL5A1, VIT, FAM13A, A1BG, TLL1, MX1, FAXC, HERC6, RGMA, AADAT, PTH1R, SAMD9, B4GAT1, SNCA, HMCN2, CATSPERB, TLN2, PYGB, PPP1R12B, LPL, EBF2, KCNAB1, ELN, AKAP19, ITSN1, PRICKLE1, NDUFC2-KCTD14, RERG, CRISPLD2, ATP8B2, RBMS3, HELZ2, COQ7, ARHGEF33, MTARC1, EEF2K, SEMA3D, CHPF, CCDC171, ALAD, SIX1, C1QTNF5, CDC45, SYNPO2, GAPT, LAMB1, DDX25, PIGZ, INHBB, RCN3, IFI6, SMIM10, PARP9, SLC13A3, CYBRD1, SALL2, AZIN2, OLFML2B, COL3A1, WDFY2, CMTM3, ETV7, PCDHB15, FKBP10, UCHL1, TMEM204, PRSS23, ACTG2, FZD8, PDLIM2, GALNT10, SMOC2, TRPV6, ZFHX4, PPARG, KCTD14, HTR2A, UNC119B, RAB42, IGFBP4, TUB, IGFBP6, PTGIS, PDGFRA, ZNF214, PEMT, HTRA3, CPXM1, LOXL4, TGFB3, SERPINE2, OAS1, VCAN, IL12RB2, DCXR, GPX7, SORBS2, ISG15, PDK2, MELTF, FLNC, ADAMTS12, TMEM213, KLHL23, BMP1, RASL11A, EBF3, DBP, GRIN3B, IGSF10, TINAGL1, PLCG2, ADAM12, RCN1, PLOD1, FAM13C, IFI44, LRP3, NPR1, PLSCR4, SMARCA2, DOK6, TIMP3, CLDN5, ASL, SHF, HOGA1, RHOBTB3, ITGBL1, IER5L, S1PR1, GALNT12, CILP, LRRC15, LMOD1, KLHL4, GATA3, PLLP, HOXC9, EVA1B, CIRBP, MSX1, FN1, SPATA7, ZNF878, LRRC2, ANGPTL2, FZD7, FAM162B, FAM131B, FHL1, DENND2A, DNM1, PODN, MMP2, LDB2, MEOX2, FIBIN, PLAC9, PSD, ISG20, FKBP9, SLC40A1, PCLO, CAVIN2, OSR2, PHLDB1, BMX, SULF2, C1S, TSR2, OMD, NOSTRIN, AKR1C3, LEF1, GREM1, ENPP5, OR2A7, PRRX1, HSPB2, MPDZ, DPYSL4, PAPSS2, RGS16, CCDC80, ERO1A, VEPH1, DYRK2, NEK6, SMO, COPZ2, NEGR1, TMEM8B, DIPK1B, RUNX2, NID2, MYH10, LSAMP, DYNC2H1, BHMT2, ZNF423, DNAH9, TTLL9, MFAP4, SYBU, PDGFD, RGS5, IFIT1, AQP1, CYP24A1, HUNK, FRZB, SLC7A2, FBLN5, FHL5, RABAC1, MKX, OGN, GPC3, COL6A3, DBN1, PTPRD, MFAP2, LRRC61, EFHD1, MFAP5, ADAMTS2, MPP2, TSPAN12, SMAD9, RIGI, ACOX2, BMAL2, INMT, GSDMB, LAMA2, L2HGDH, TGFBR1, BICC1, ADGRB2, SERPINH1, JRK, RFLNA, C1orf115, MGP, ZDHHC1, PGM1, IFI27L2, ARMC9, CD34, SVEP1, ANGPTL1, DIXDC1, EMILIN1, ZNF391, NXPH3, LGMN, NUDT11, GFPT2, ANTKMT, C1R, FRMD4A, MTMR7, TBX15, ROR1, EPHB2, PLPP3, GUCY1A1, CRIP2, IGSF1, SORBS1, C1QTNF3, P4HA3, GNA15, SELENBP1, COX7A1, USP18, NOX4, NTN4, C8orf34, ECM2, C1QTNF2, PNMA8B, AAMDC, CRISPLD1, FHOD3, KCNJ15, CDH11, ARHGEF10, GPR176, SSPN, LAMB2, TET1, SLC43A1, TMEM266, ACTR3B, PLPP1, STMN2, MAP4K3, MEIS3, PPARGC1A, HIBADH, BAK1, ADGRA3, PRX, MTARC2, GABRB3, RASSF9, TBX18, DLC1, BMERB1, TMEM119, SH3PXD2B, IFIT3, ALDH6A1, AOC3, SEC16B, BEND7, GUCY1B1, NUAK1

Column: 41598_2023_35868_MOESM26_ESM.xlsx-Sheet1-Cluster_3
Caption: Supplementary Information 26
Genes (15): TLL1, MFAP2, BMP1, RUNX2, NID2, PPARG, FBLN5, CD34, TGFBR1, MFAP4, P3H1, EFEMP1, MFAP5, ELN, FBLN1
